Paper: PMC13501237
Source: Rummagene, which extracts columns of genes from supplementary tables. Genes are given as human symbols even where the study used another organism, and not in the table's order.

Column: NIHMS2188778-supplement-2.xlsx-ST8-Unnamed_7
Genes (13): SLC8A1 TANK SLC25A20 PHF5A CCDC88B RASGRP1 FADS2 YLPM1 ANKRD13A NPEPPS CD226 RERE TRIM27

Column: NIHMS2188778-supplement-2.xlsx-ST8-Unnamed_9
Genes (17): PRKCQ PPP1R14B BCL11B GLTP ARIH2 SLC8A1 NPEPPS CRHR1 RASGRP1 RERE RPS6KL1 TANK ZKSCAN4 CD226 CSDC2 FADS2 XYLT1

Column: NIHMS2188778-supplement-2.xlsx-ST9-Unnamed_9
Genes (5): ZKSCAN4 MST1 DAGLB PPP1R14B DENND1B

Column: NIHMS2188778-supplement-2.xlsx-ST10-Unnamed_7
Genes (13): ZBTB46 PLCL1 SEMA6D TET2 HLA-B ADD1 CAMK2G NOL4L C1orf53 CD40 TCF4 WNT2B TRAIP

Column: NIHMS2188778-supplement-2.xlsx-ST10-Unnamed_9
Genes (21): DAGLB TCF4 HLA-C RPS6KA4 SATB1 CD40 ST7L MST1 RTEL1 ASXL1 OLIG3 BCL11B DENND1B TET2 SLC75A1 CAMK2G SEMA6D FADS1 LRRK2 PLCL1 ELAVL4

Column: NIHMS2188778-supplement-2.xlsx-ST11-Unnamed_9
Genes (10): IMMP2L FOXP1 CD40 MPHOSPH9 TRAF3 NR4A2 EFCAB13 FLOT1 GRM3 PPP1R14B

Column: NIHMS2188778-supplement-2.xlsx-ST12-Unnamed_7
Genes (9): REV3L FLOT1 SEC24C DENND1B MAD1L1 CCDC88B YLPM1 FADS2 FAM168A

Column: NIHMS2188778-supplement-2.xlsx-ST12-Unnamed_9
Genes (12): BCL11B SEC24C FLOT1 RELT SPATA2 TRAF3IP2 PPP1R14B MDFIC MLH3 DENND1B MAD1L1 FADS1

Column: NIHMS2188778-supplement-2.xlsx-ST13-Unnamed_9
Genes (11): CD226 HLA-F FADS2 RTEL1 CHST10 TAL1 CD40 RASGRP1 PPP1R14B RERE ASCC3

Column: NIHMS2188778-supplement-2.xlsx-ST14-Unnamed_7
Genes (7): BPTF RASGRP1 CCDC88B KDM2B TRIM27 ANKRD13A WNT2B

Column: NIHMS2188778-supplement-2.xlsx-ST14-Unnamed_9
Genes (9): BPTF ST7L ZKSCAN4 KANSL1 KDM2B PPP1R14B SPMIP2 GLTP RASGRP1

Column: NIHMS2188778-supplement-2.xlsx-ST15-Unnamed_9
Genes (17): CENPW BTN2A1 TMUB2 NMB GPN3 BCL11B FADS1 UBE2E3 FUBP1 HAX1 TANK LRRFIP2 PISD MTSS2 RMI2 RASGRP1 MSRA

Column: NIHMS2188778-supplement-2.xlsx-ST16-Unnamed_9
Genes (11): ALDH5A1 ADO MSRA XPNPEP1 GPN3 FADS2 BLTP1 UBE2E3 BTN2A1 BOLL GMIP

Column: NIHMS2188778-supplement-2.xlsx-ST17-Unnamed_7
Genes (7): BLTP1 ATIC DNLZ PLCL1 USP4 RMI2 ZNF365

Column: NIHMS2188778-supplement-2.xlsx-ST17-Unnamed_9
Genes (12): SLC12A9 AMT PLCL1 FLOT1 BLTP1 ATIC CARD9 ADO KCNMB2 RMI2 THRA FADS1

Column: NIHMS2188778-supplement-2.xlsx-ST18-Unnamed_9
Genes (5): FLOT1 MAPK3 MYO19 RMI2 PLEC

Column: NIHMS2188778-supplement-2.xlsx-ST20-Unnamed_9
Genes (10): EEF1AKMT3 FADS2 SLC44A2 FLOT1 OCIAD2 ALPK3 UBAP2L TANK INO80E GATAD2A

Column: NIHMS2188778-supplement-2.xlsx-ST21-Unnamed_9
Genes (5): BLTP1 RASGRP1 TLL1 FLOT1 GLTP

Column: NIHMS2188778-supplement-2.xlsx-ST22-Unnamed_7
Genes (26): TRANK1 RERE ZAN BACH2 CARMIL1 C12orf76 SCML4 MACF1 TSBP1 LPP QTMAN RASGRP1 NOTCH4 GIP BAG6 FOXP1 ZC3H7B PTPN2 ZNF823 FUT2 SEC11A MSRA HLA-DQB3 HLA-B TRIM10 PLCL1

Column: NIHMS2188778-supplement-2.xlsx-ST22-Unnamed_9
Genes (37): PRMT7 MSRA BCL11B RASGRP1 LPP QTMAN PHLDB1 LRRFIP2 RASIP1 GLTP IRF3 CRHR1 FLOT1 ALDH2 CSDC2 ZNF823 PTPN2 NT5DC2 BTN3A2 ATP5MC1 HLA-DRB5 ZSCAN26 CTSS TRIM26 NDUFS5 ALPK3 SANBR BACH2 RERE BOLL CYP21A2 TRIP6 C2 CD302 SCML4 HLA-C EIF4E3

Column: NIHMS2188778-supplement-2.xlsx-ST23-Unnamed_9
Genes (13): BTN3A1 HLA-C YJEFN3 TIMM10 CACNA1S ZKSCAN4 PHLDB1 ZSCAN26 ADO MSRA ITIH3 PRSS16 H2BC5

Column: NIHMS2188778-supplement-2.xlsx-ST24-Unnamed_7
Genes (25): SCFD1 ELAVL4 TRPS1 VGLL4 PLCL1 MAMSTR UBQLN4 BACH2 ZNF365 GALNT2 CREM RBM6 BBX KANSL1 FES EPO HLA-DMB RRAS SATB2 CACNA1S LPP NOD2 SLC39A8 FOXN2 PTPN2

Column: NIHMS2188778-supplement-2.xlsx-ST24-Unnamed_9
Genes (32): BCL11B NOD2 GALNT2 SATB2 PLCL1 FES BACH2 MAP3K8 LPP RBM6 VGLL4 FOXO1 TRPS1 HIVEP1 SLC39A8 IRF3 MAMSTR BBX HLA-DMA YY1AP1 ADO PTPN2 TCF4 SCFD1 CD40 CREM EPHB4 ELAVL4 GPR25 FOXN2 ATP6V0A1 KANSL1

Column: NIHMS2188778-supplement-2.xlsx-ST25-Unnamed_7
Genes (21): HLA-DQB1 QTMAN RASIP1 MANBA VCAM1 PITPNM2 PLCL2 FAM120B FOXP1 FTCDNL1 TSNARE1 WNT3 NOTCH4 CLIP1 AP5B1 BACH2 UPK2 ZNF365 SPI1 TMEM219 CACNA1S

Column: NIHMS2188778-supplement-2.xlsx-ST25-Unnamed_9
Genes (27): PLCL2 FAM184A FAM120B RASIP1 ADO LY6G6C TRAPPC4 KANSL1 CD40 BACH2 HLA-DQB1 QTMAN PODXL HLA-DRB5 MANBA GPR25 DDAH1 TSNARE1 RSRC2 FTCDNL1 EXTL2 RNASEH2C FOXP1 MYO19 NR1H3 MPHOSPH9 INO80E

Column: NIHMS2188778-supplement-2.xlsx-ST26-Unnamed_7
Genes (12): REV3L EHMT2 DGKZ CARMIL1 FUT2 TUBB PLCL2 POM121L2 AP5B1 MAD1L1 TSBP1 MEF2C

Column: NIHMS2188778-supplement-2.xlsx-ST26-Unnamed_9
Genes (19): RNASEH2C ST8SIA2 MAD1L1 DGKZ FAM177A1 PLCL2 ZKSCAN4 TRAF3IP2 HLA-DRB5 ZSCAN26 BTN3A2 BAG6 HLA-G BTN3A1 MEF2C FLOT1 MAMSTR HLA-C RNF145

Column: NIHMS2188778-supplement-2.xlsx-ST27-Unnamed_7
Genes (15): NOTCH4 RASGRP1 PLCL2 SDCCAG8 HLA-DQB3 PLCL1 TSBP1 SUGP1 ZFP57 PRRT1 PTPN2 MAPK3 KDM4B NEUROD2 SEC11A

Column: NIHMS2188778-supplement-2.xlsx-ST27-Unnamed_9
Genes (21): SDCCAG8 RERE RASGRP1 ZSCAN26 KDM4B YJEFN3 ZNF281 LY6G6C PHLDB1 CYP21A2 HLA-C HLA-DRB5 PGAP3 PLCL1 INO80E ZFP57 ALPK3 FLOT1 PTPN2 INAVA PLCL2

Column: NIHMS2188778-supplement-2.xlsx-ST28-Unnamed_7
Genes (19): TSBP1 FAM120B NOTCH4 HIVEP1 PPP1CC MAPT PTPN2 HLA-DQB2 SLCO4C1 AGO3 C6orf15 SCAND3 SEC11A CPD RERE BACH2 HLA-DQB1 IZUMO1 UBE2G1

Column: NIHMS2188778-supplement-2.xlsx-ST28-Unnamed_9
Genes (23): ALPK3 BACH2 FLOT1 PAM IZUMO1 CCHCR1 ZSCAN26 CYP21A2 HIVEP1 HLA-DRB5 UBE2G1 GOSR1 PSMB9 RERE ARPC3 KANSL1 ALDH2 PTPN2 HLA-DQB1 FAM120B C1orf216 HLA-C LY6G6C

Column: NIHMS2188778-supplement-2.xlsx-ST29-Unnamed_3
Genes (164): EXTL2 TRAF3 PODXL MAD1L1 SLC12A9 SLC8A1 IZUMO1 LRRK2 XPNPEP1 SDCCAG8 CHST10 SLC39A8 RASIP1 TANK MAPK3 NR4A2 DGKZ OLIG3 LRRFIP2 RNASEH2C SANBR ALPK3 UBE2G1 FADS1 ALDH5A1 PLCL1 TIMM10 RASGRP1 GMIP NMB TSNARE1 ZNF823 FES BCL11B SLC75A1 RBM6 ITIH3 OCIAD2 PLCL2 MYO19 RSRC2 CTSS GRM3 ALDH2 KDM4B FADS2 RELT ST8SIA2 NR1H3 KCNB1 ATP5MC1 MDFIC HIVEP1 MAP3K8 TMUB2 GPR25 CD302 DENND1B MTSS2 GALNT2 SCFD1 BLTP1 PRMT7 TAL1 TRAF3IP2 BACH2 PRKCQ EEF1AKMT3 CENPW MEF2C SEC24C ATP6V0A1 CRHR1 PLEC XYLT1 FOXO1 RNF145 SPMIP2 FTCDNL1 RMI2 THRA TLL1 GPN3 ZNF281 YJEFN3 EIF4E3 RPS6KA4 SATB1 FOXN2 INAVA SATB2 RPS6KL1 FAM184A CACNA1S CAMK2G UBAP2L KDM2B CSDC2 EFCAB13 MAMSTR ATIC SLC44A2 AMT GOSR1 FAM120B ARPC3 FUBP1 KCNMB2 YY1AP1 SPATA2 KANSL1 ADO GATAD2A NPEPPS HAX1 MST1 TET2 PPP1R14B CREM UBE2E3 CD226 MSRA IMMP2L NT5DC2 EPHB4 SEMA6D MPHOSPH9 RTEL1 TRIP6 PGAP3 TCF4 BOLL FAM177A1 VGLL4 BBX FOXP1 CARD9 TRAPPC4 PAM INO80E TRPS1 CD40 MANBA ASXL1 MLH3 DAGLB ASCC3 GLTP PISD ARIH2 SCML4 ELAVL4 PHLDB1 BPTF DDAH1 C1orf216 IRF3 LPP QTMAN NOD2 ST7L PTPN2 NDUFS5 RERE

Column: NIHMS2188778-supplement-2.xlsx-ST30-Unnamed_4
Genes (78): TCTA CAMKV AGO1 TBX6 RERE PRKAR2A MON1A C3orf62 PRR12 GIGYF1 FADS1 SCAF1 CRHR1 MAPT TM6SF2 WDR6 PLCL1 FOXP1 QRICH1 DAG1 HAPLN4 YJEFN3 MST1 CD40 RILPL2 RHOA SUGP1 BCL2L12 IHO1 TRAIP PRRG2 MST1R GNAT1 ZC3H7B MSRA ARIH2 P4HTM TRAF3 MTRFR STH IP6K1 MPHOSPH9 ZNF365 RBM6 KCTD13 TMEM258 RNF123 ARL6IP4 RBM5 UBE2E3 TRIP6 ASPHD1 RASGRP1 IRF3 ANKRD13A NCOA5 CILP2 GPX1 SEMA3F USP4 OGFOD2 SPPL2C NDUFA13 CDHR4 NICN1 MYBPC3 KLHDC8B CIMIP7 LAMB2 PITPNM2 APEH BSN MIER1 KANSL1 GTF2I FADS2 SLC45A1 NOL4L

Column: NIHMS2188778-supplement-2.xlsx-ST31-Unnamed_3
Genes (13): FOXP1 PLCL1 RERE MTRFR FADS2 MPHOSPH9 RASGRP1 FADS1 TMEM258 CD40 RILPL2 PITPNM2 MSRA
